Paper: PMC10713111 (part 1 of 2)
Source: Rummagene, which extracts columns of genes from supplementary tables. Genes are given as human symbols even where the study used another organism, and not in the table's order.

Column: medi-102-e36544-s002.xls-RBP_table-gene_name
Genes (1529): A1CF, AAR2, AARS1, AARS2, AARSD1, ABCE1, ABCF1, ABT1, ACIN1, ACO1, ADAD1, ADAD2, ADAR, ADARB1, ADARB2, ADAT1, ADAT2, ADAT3, AEN, AFF1, AFF2, AFF3, AFF4, AGFG1, AGO1, AGO2, AGO3, AGO4, AIMP1, AIMP2, AKAP1, AKAP17A, AKAP8, AKAP8L, ALKBH1, ALKBH5, ALKBH8, ALYREF, ANG, ANGEL1, ANGEL2, ANKHD1, ANKRD17, APEX1, API5, APOBEC1, APOBEC2, APOBEC3F, APOBEC3G, APOBEC3H, APOBEC4, APTX, AQR, ARHGEF28, ARL6IP4, ASCC1, ASH1L, ATXN1, ATXN1L, ATXN2, ATXN2L, AUH, AZGP1, BARD1, BAZ2A, BAZ2B, BCDIN3D, BCLAF1, BCLAF3, BICC1, BMS1, BOLL, BOP1, BRCA1, BRIX1, BUD13, BYSL, BZW1, BZW2, C11orf68, C1D, C1QBP, C2orf15, CACTIN, CALR, CALR3, CANX, CAPRIN1, CAPRIN2, CARHSP1, CARS1, CARS2, CASC3, CAVIN1, CCAR1, CCAR2, CCDC59, CCDC86, CCNT1, CCNT2, CD2BP2, CDC40, CDC5L, CDK5RAP1, CDK9, CEBPZ, CELF1, CELF2, CELF3, CELF4, CELF5, CELF6, CHERP, CHTOP, CIRBP, CLASRP, CLK1, CLK2, CLK3, CLK4, CLP1, CMSS1, CMTR1, CMTR2, CNBP, CNOT1, CNOT10, CNOT11, CNOT2, CNOT3, CNOT4, CNOT6, CNOT6L, CNOT7, CNOT8, CNOT9, CNP, CPEB1, CPEB2, CPEB3, CPEB4, CPSF1, CPSF2, CPSF3, CPSF4, CPSF4L, CPSF6, CPSF7, CRNKL1, CRYZ, CSDC2, CSDE1, CSTF1, CSTF2, CSTF2T, CSTF3, CTIF, CTU1, CTU2, CWC15, CWC22, CWC25, CWC27, CWF19L1, CWF19L2, DALRD3, DAP3, DARS1, DARS2, DAZ1, DAZ2, DAZ3, DAZ4, DAZAP1, DAZL, DBR1, DCAF13, DCP1A, DCP1B, DCP2, DCPS, DDX1, DDX10, DDX17, DDX18, DDX19A, DDX19B, DDX20, DDX21, DDX23, DDX24, DDX25, DDX27, DDX28, DDX31, DDX39A, DDX39B, DDX3X, DDX3Y, DDX4, DDX41, DDX42, DDX43, DDX46, DDX47, DDX49, DDX5, DDX50, DDX51, DDX52, DDX53, DDX54, DDX55, DDX56, DDX59, DDX6, DDX60, DDX60L, DEK, DENR, DGCR8, DHX15, DHX16, DHX29, DHX30, DHX32, DHX33, DHX34, DHX35, DHX36, DHX37, DHX38, DHX40, DHX57, DHX58, DHX8, DHX9, DICER1, DIMT1, DIS3, DIS3L, DIS3L2, DKC1, DNAAF2, DNAAF6, DNAJC17, DNAJC21, DND1, DNMT1, DNMT3B, DNTTIP2, DQX1, DRG1, DRG2, DROSHA, DUS1L, DUS2, DUS3L, DUS4L, DUSP11, DXO, DYNC1H1, DYNLL1, DZIP1, DZIP1L, DZIP3, EARS2, EBNA1BP2, EDC3, EDC4, EED, EEF1A1, EEF1A2, EEF1AKMT2, EEF1B2, EEF1D, EEF1E1, EEF1G, EEF2, EEF2K, EEFSEC, EFTUD2, EIF1, EIF1AD, EIF1AX, EIF1AY, EIF1B, EIF2A, EIF2AK1, EIF2AK2, EIF2AK3, EIF2AK4, EIF2B1, EIF2B2, EIF2B3, EIF2B4, EIF2B5, EIF2D, EIF2S1, EIF2S2, EIF2S3, EIF2S3B, EIF3A, EIF3B, EIF3C, EIF3CL, EIF3D, EIF3E, EIF3G, EIF3H, EIF3I, EIF3J, EIF3K, EIF3L, EIF3M, EIF4A1, EIF4A2, EIF4A3, EIF4B, EIF4E, EIF4E1B, EIF4E2, EIF4E3, EIF4ENIF1, EIF4G1, EIF4G2, EIF4G3, EIF4H, EIF5, EIF5A, EIF5A2, EIF5AL1, EIF5B, EIF6, ELAC1, ELAC2, ELAVL1, ELAVL2, ELAVL3, ELAVL4, EMG1, ENDOG, ENDOU, ENDOV, ENOX1, ENOX2, EPRS1, ERAL1, ERI1, ERI2, ERI3, ERN1, ERN2, ESF1, ESRP1, ESRP2, ESS2, ETF1, EWSR1, EXO1, EXOG, EXOSC1, EXOSC10, EXOSC2, EXOSC3, EXOSC4, EXOSC5, EXOSC6, EXOSC7, EXOSC8, EXOSC9, EZH2, FAM120A, FAM120B, FAM120C, FARS2, FARSA, FARSB, FASTK, FASTKD1, FASTKD2, FASTKD3, FASTKD4, FASTKD5, FAU, FBL, FBLL1, FBXO17, FCF1, FDXACB1, FIP1L1, FMR1, FRG1, FTO, FTSJ1, FTSJ3, FUBP1, FUBP3, FUS, FXR1, FXR2, FYTTD1, G3BP1, G3BP2, GAPDH, GAR1, GATB, GATC, GCFC2, GEMIN2, GEMIN4, GEMIN5, GEMIN6, GEMIN7, GEMIN8, GFM1, GFM2, GLE1, GNL1, GNL2, GNL3, GNL3L, GPATCH1, GPATCH4, GPATCH8, GPKOW, GRSF1, GRWD1, GSPT1, GSPT2, GTF2F1, GTF3A, GTPBP1, GTPBP10, GTPBP2, GTPBP3, GTPBP4, GUF1, HABP4, HARS1, HARS2, HBS1L, HDLBP, HEATR1, HELZ, HELZ2, HENMT1, HEXIM1, HEXIM2, HINT3, HNRNPA0, HNRNPA1, HNRNPA1L2, HNRNPA2B1, HNRNPA3, HNRNPAB, HNRNPC, HNRNPCL1, HNRNPD, HNRNPDL, HNRNPF, HNRNPH1, HNRNPH2, HNRNPH3, HNRNPK, HNRNPL, HNRNPLL, HNRNPM, HNRNPR, HNRNPU, HNRNPUL1, HNRNPUL2, HTATSF1, IARS1, IARS2, IFIH1, IFIT1, IFIT1B, IFIT2, IFIT3, IFIT5, IGF2BP1, IGF2BP2, IGF2BP3, IGHMBP2, ILF2, ILF3, IMP3, IMP4, INTS1, INTS10, INTS11, INTS12, INTS2, INTS3, INTS4, INTS5, INTS6, INTS6L, INTS7, INTS8, INTS9, IPO11, IPO13, IPO4, IPO5, IPO7, IPO8, IPO9, IREB2, ISG20, ISG20L2, ISY1, JAKMIP1, KARS1, KAT8, KGD4, KHDC1, KHDC1L, KHDRBS1, KHDRBS2, KHDRBS3, KHNYN, KHSRP, KIN, KPNB1, KRR1, L1TD1, LARP1, LARP1B, LARP4, LARP4B, LARP6, LARP7, LARS1, LARS2, LAS1L, LCMT2, LENG9, LIN28A, LIN28B, LONP1, LRPPRC, LRRC47, LRRFIP1, LRRFIP2, LSG1, LSM1, LSM10, LSM11, LSM12, LSM14A, LSM14B, LSM2, LSM3, LSM4, LSM5, LSM6, LSM7, LUC7L, LUC7L2, LUC7L3, LUZP4, MAEL, MAGOH, MAGOHB, MAK16, MARF1, MARS2, MATR3, MAZ, MBNL1, MBNL2, MBNL3, MCTS1, MECP2, MEPCE, METTL1, METTL14, METTL25B, METTL2A, METTL2B, METTL3, METTL5, MEX3A, MEX3B, MEX3C, MEX3D, MIF4GD, MKRN1, MKRN2, MKRN3, MOV10, MOV10L1, MPHOSPH10, MPHOSPH6, MRM1, MRM2, MRM3, MRPL1, MRPL10, MRPL11, MRPL12, MRPL13, MRPL14, MRPL15, MRPL16, MRPL17, MRPL18, MRPL19, MRPL2, MRPL20, MRPL21, MRPL22, MRPL23, MRPL24, MRPL27, MRPL28, MRPL3, MRPL30, MRPL32, MRPL33, MRPL34, MRPL35, MRPL36, MRPL37, MRPL38, MRPL39, MRPL4, MRPL40, MRPL41, MRPL42, MRPL43, MRPL44, MRPL45, MRPL46, MRPL47, MRPL48, MRPL49, MRPL50, MRPL51, MRPL52, MRPL53, MRPL54, MRPL55, MRPL57, MRPL58, MRPL9, MRPS10, MRPS11, MRPS12, MRPS14, MRPS15, MRPS16, MRPS17, MRPS18A, MRPS18B, MRPS18C, MRPS2, MRPS21, MRPS22, MRPS23, MRPS24, MRPS25, MRPS26, MRPS27, MRPS28, MRPS30, MRPS31, MRPS33, MRPS34, MRPS35, MRPS5, MRPS6, MRPS7, MRPS9, MRRF, MRTO4, MSI1, MSI2, MSL3, MTERF4, MTFMT, MTG1, MTHFSD, MTIF2, MTIF3, MTO1, MTPAP, MTREX, MTRF1, MTRF1L, MTRFR, MVP, MYEF2, N4BP1, NAA38, NAF1, NANOS1, NANOS2, NANOS3, NARS1, NARS2, NAT10, NCBP1, NCBP2, NCBP2L, NCBP3, NELFE, NFX1, NGDN, NHP2, NIFK, NIP7, NKRF, NMD3, NOA1, NOB1, NOC2L, NOC3L, NOC4L, NOCT, NOL10, NOL11, NOL12, NOL3, NOL6, NOL7, NOL8, NOL9, NOLC1, NOM1, NONO, NOP10, NOP14, NOP16, NOP2, NOP53, NOP56, NOP58, NOP9, NOVA1, NOVA2, NPM1, NPM2, NPM3, NR0B1, NSA2, NSRP1, NSUN2, NSUN3, NSUN4, NSUN5, NSUN6, NSUN7, NUCLEOLIN, NUDT16, NUDT16L1, NUDT21, NUFIP1, NUFIP2, NUP153, NUP42, NUTF2, NXF1, NXF2, NXF2B, NXF3, NXT1, NXT2, NYNRIN, OAS1, OAS2, OAS3, OASL, PA2G4, PABPC1, PABPC1L, PABPC1L2A, PABPC1L2B, PABPC3, PABPC4, PABPC4L, PABPC5, PABPN1, PABPN1L, PAIP1, PAIP2, PAIP2B, PAN2, PAN3, PAPOLA, PAPOLB, PAPOLG, PARK7, PARN, PARP1, PARP12, PARP4, PARS2, PATL1, PATL2, PCBP1, PCBP2, PCBP3, PCBP4, PCF11, PDCD11, PDCD4, PDCD7, PDE12, PEG10, PELO, PES1, PHAX, PHF5A, PHRF1, PIH1D1, PIH1D2, PIN4, PINX1, PIWIL1, PIWIL2, PIWIL3, PIWIL4, PLD6, PLRG1, PNLDC1, PNN, PNO1, PNPT1, PNRC2, POLDIP3, POLR1E, POLR1G, POLR2A, POLR2B, POLR2D, POLR2E, POLR2F, POLR2G, POLR2H, POLR2I, POLR2J, POLR2J2, POLR2J3, POLR2K, POLR2L, POLRMT, POP1, POP4, POP5, POP7, PPAN, PPARGC1A, PPARGC1B, PPIE, PPIH, PPIL3, PPIL4, PPP1R10, PPP1R8, PPRC1, PPWD1, PQBP1, PRDX1, PRIM1, PRKDC, PRKRA, PRORP, PRP4K, PRPF18, PRPF19, PRPF3, PRPF31, PRPF38A, PRPF38B, PRPF39, PRPF4, PRPF40A, PRPF40B, PRPF6, PRPF8, PRR3, PSIP1, PSMA1, PSMA6, PSPC1, PSTK, PTBP1, PTBP2, PTBP3, PTCD1, PTCD2, PTCD3, PTGES3, PTGES3L-AARSD1, PTRH1, PTRH2, PTRHD1, PUF60, PUM1, PUM2, PUM3, PURA, PURB, PURG, PUS1, PUS10, PUS3, PUS7, PUS7L, PUSL1, PWP2, PYM1, QKI, QRSL1, QTRT1, QTRT2, R3HCC1, R3HCC1L, R3HDM1, R3HDM2, RAE1, RALY, RALYL, RAMAC, RAN, RANBP17, RANBP2, RANBP6, RARS1, RARS2, RAVER1, RAVER2, RBBP6, RBFOX1, RBFOX2, RBFOX3, RBM10, RBM11, RBM12, RBM12B, RBM14, RBM15, RBM15B, RBM17, RBM18, RBM19, RBM20, RBM22, RBM23, RBM24, RBM25, RBM26, RBM27, RBM28, RBM3, RBM33, RBM34, RBM38, RBM39, RBM4, RBM41, RBM42, RBM43, RBM44, RBM45, RBM46, RBM47, RBM48, RBM4B, RBM5, RBM6, RBM7, RBM8A, RBMS1, RBMS2, RBMS3, RBMX, RBMX2, RBMXL1, RBMXL2, RBMXL3, RBMY1A1, RBMY1B, RBMY1D, RBMY1E, RBMY1F, RBMY1J, RBPMS, RBPMS2, RC3H1, RC3H2, RCL1, RDM1, REPIN1, REXO1, REXO2, REXO4, RIDA, RIGI, RIOK1, RIOK2, RIOK3, RNASE1, RNASE10, RNASE11, RNASE12, RNASE13, RNASE2, RNASE3, RNASE4, RNASE6, RNASE7, RNASE8, RNASE9, RNASEH1, RNASEH2A, RNASEH2B, RNASEH2C, RNASEK, RNASEL, RNASET2, RNF113A, RNF113B, RNF17, RNGTT, RNH1, RNMT, RNPC3, RNPS1, RO60, RP9, RPF1, RPF2, RPL10, RPL10A, RPL10L, RPL11, RPL12, RPL13, RPL13A, RPL14, RPL15, RPL17, RPL18, RPL18A, RPL19, RPL21, RPL22, RPL22L1, RPL23, RPL23A, RPL24, RPL26, RPL26L1, RPL27, RPL27A, RPL28, RPL29, RPL3, RPL30, RPL31, RPL32, RPL34, RPL35, RPL35A, RPL36, RPL36A, RPL36AL, RPL37, RPL37A, RPL38, RPL39, RPL39L, RPL3L, RPL4, RPL41, RPL5, RPL6, RPL7, RPL7A, RPL7L1, RPL8, RPL9, RPLP0, RPLP1, RPLP2, RPP14, RPP21, RPP25, RPP25L, RPP30, RPP38, RPP40, RPS10, RPS11, RPS12, RPS13, RPS14, RPS15, RPS15A, RPS16, RPS17, RPS18, RPS19, RPS19BP1, RPS2, RPS20, RPS21, RPS23, RPS24, RPS25, RPS26, RPS27, RPS27A, RPS27L, RPS28, RPS29, RPS3, RPS3A, RPS4X, RPS4Y1, RPS4Y2, RPS5, RPS6, RPS7, RPS8, RPS9, RPSA, RPUSD1, RPUSD2, RPUSD3, RPUSD4, RRBP1, RRP1, RRP12, RRP15, RRP1B, RRP36, RRP7A, RRP8, RRP9, RRS1, RSL1D1, RSL24D1, RSRC1, RTCA, RTCB, RTF1, RTL3, RUVBL1, RUVBL2, SAFB, SAFB2, SAMD4A, SAMD4B, SAMHD1, SAP18, SARNP, SARS2, SART1, SART3, SBDS, SCAF1, SCAF11, SCAF4, SCAF8, SECISBP2, SECISBP2L, SEPSECS, SERBP1, SETD1A, SETD1B, SETD7, SETX, SF1, SF3A1, SF3A2, SF3A3, SF3B1, SF3B2, SF3B3, SF3B4, SF3B5, SF3B6, SFPQ, SFSWAP, SHQ1, SIDT1, SIDT2, SKIC2, SKIC8, SLBP, SLC4A1AP, SLIRP, SLTM, SLU7, SMAD1, SMAD2, SMAD3, SMAD4, SMAD5, SMAD6, SMAD7, SMAD9, SMG1, SMG5, SMG6, SMG7, SMG8, SMG9, SMN1, SMN2, SMNDC1, SND1, SNIP1, SNRNP200, SNRNP25, SNRNP27, SNRNP35, SNRNP40, SNRNP48, SNRNP70, SNRPA, SNRPA1, SNRPB, SNRPB2, SNRPC, SNRPD1, SNRPD2, SNRPD3, SNRPE, SNRPF, SNRPG, SNRPN, SNU13, SNUPN, SNW1, SON, SPATS2, SPATS2L, SPEN, SPOUT1, SRA1, SRBD1, SREK1, SRFBP1, SRP14, SRP19, SRP54, SRP68, SRP72, SRP9, SRPK2, SRPRA, SRRM1, SRRM2, SRRM3, SRRM4, SRRT, SRSF1, SRSF10, SRSF11, SRSF12, SRSF2, SRSF3, SRSF4, SRSF5, SRSF6, SRSF7, SRSF8, SRSF9, SSB, SSU72, STAU1, STAU2, STN1, STRAP, STRBP, SUB1, SUGP1, SUGP2, SUPT4H1, SUPT5H, SUPT6H, SUPV3L1, SURF6, SUZ12, SWT1, SYF2, SYMPK, SYNCRIP, TAF15, TAF9, TARBP1, TARBP2, TARDBP, TARS1, TARS2, TARS3, TBL3, TCERG1, TCOF1, TDRD1, TDRD10, TDRD12, TDRD15, TDRD3, TDRD5, TDRD6, TDRD7, TDRD9, TDRKH, TEFM, TENT2, TENT4A, TENT4B, TENT5A, TEP1, TERT, TEX13A, TFAM, TFB1M, TFB2M, TFIP11, TGS1, THG1L, THOC1, THOC2, THOC3, THOC5, THOC6, THOC7, THRAP3, THUMPD1, THUMPD2, THUMPD3, TIA1, TIAL1, TIPARP, TLR3, TLR7, TLR8, TNPO1, TNPO2, TNPO3, TNRC6A, TNRC6B, TNRC6C, TOE1, TOP1, TOP3B, TPR, TRA2A, TRA2B, TRDMT1, TRIM21, TRIM25, TRIM56, TRIM71, TRIT1, TRMT1, TRMT10A, TRMT10B, TRMT10C, TRMT11, TRMT112, TRMT13, TRMT1L, TRMT2A, TRMT2B, TRMT44, TRMT5, TRMT6, TRMT61A, TRMT61B, TRMU, TRNAU1AP, TRNT1, TRPT1, TRUB1, TRUB2, TSEN15, TSEN2, TSEN34, TSEN54, TSFM, TSLIG3A, TSLIG3B, TSLIG3C, TSN, TSNAX, TSR1, TSR2, TSR3, TST, TTF2, TUFM, TUT1, TUT4, TUT7, TXNL4A, TXNL4B, TYW1, TYW2, TYW3, TYW5, U2AF1, U2AF1L4, U2AF2, U2SURP, UBA1, UBA52, UBAP2, UBAP2L, UBTF, UHMK1, UNK, UNKL, UPF1, UPF2, UPF3A, UPF3B, URB1, URB2, URM1, USB1, USP10, USP39, UTP11, UTP14A, UTP14C, UTP15, UTP18, UTP20, UTP23, UTP3, UTP6, VARS1, VARS2, WARS1, WARS2, WBP4, WDR12, WDR3, WDR36, WDR4, WDR43, WDR46, WDR5, WDR83, WRAP53, XAB2, XPO1, XPO4, XPO5, XPO6, XPO7, XPOT, XRCC6, XRN1, XRN2, YARS1, YARS2, YBX1, YBX2, YBX3, YRDC, YTHDC1, YTHDC2, YTHDF1, YTHDF2, YTHDF3, ZC3H10, ZC3H11A, ZC3H12A, ZC3H12B, ZC3H12C, ZC3H12D, ZC3H13, ZC3H14, ZC3H15, ZC3H18, ZC3H3, ZC3H4, ZC3H6, ZC3H7A, ZC3H7B, ZC3H8, ZC3HAV1, ZC3HAV1L, ZC3HC1, ZCCHC13, ZCCHC14, ZCCHC17, ZCCHC2, ZCCHC24, ZCCHC3, ZCCHC7, ZCCHC8, ZCCHC9, ZCRB1, ZFC3H1, ZFP36, ZFP36L1, ZFP36L2, ZFR, ZFR2, ZGPAT, ZMAT2, ZMAT3, ZMAT5, ZNF106, ZNF239, ZNF326, ZNF346, ZNF385A, ZNF473, ZNF579, ZNF598, ZNF622, ZNF638, ZNF768, ZNFX1, ZNHIT6, ZRANB2, ZRSR2

Column: medi-102-e36544-s002.xls-RBP_table-gene_id
Genes (1474): A1CF, AAR2, AARS1, AARS2, AARSD1, ABCE1, ABT1, ACIN1, ACO1, ADAD1, ADAD2, ADAR, ADARB1, ADARB2, ADAT1, ADAT2, ADAT3, AEN, AFF1, AFF3, AFF4, AGFG1, AGO1, AGO2, AGO3, AGO4, AIMP1, AIMP2, AK6, AKAP1, AKAP17A, AKAP8, AKAP8L, ALKBH1, ALKBH5, ALKBH8, ALYREF, ANG, ANGEL1, ANGEL2, ANKHD1, ANKRD17, APEX1, API5, APOBEC1, APOBEC2, APOBEC3F, APOBEC3G, APOBEC3H, APOBEC4, APTX, AQR, ARHGEF28, ARL6IP4, ASCC1, ASH1L, ATXN1, ATXN1L, ATXN2, ATXN2L, AUH, AZGP1, BARD1, BAZ2A, BAZ2B, BCDIN3D, BCLAF1, BCLAF3, BICC1, BMS1, BOLL, BOP1, BRCA1, BRIX1, BUD13, BYSL, BZW1, BZW2, C11orf68, C1D, C1QBP, CACTIN, CALR, CALR3, CANX, CAPRIN1, CAPRIN2, CARHSP1, CARS1, CARS2, CASC3, CAVIN1, CCAR1, CCAR2, CCDC59, CCDC86, CCNT1, CCNT2, CD2BP2, CDC40, CDC5L, CDK5RAP1, CDK9, CEBPZ, CELF1, CELF2, CELF3, CELF4, CELF5, CELF6, CHERP, CHTOP, CIRBP, CLASRP, CLK1, CLK2, CLK3, CLK4, CLP1, CMSS1, CMTR1, CMTR2, CNBP, CNOT1, CNOT10, CNOT11, CNOT2, CNOT3, CNOT4, CNOT6, CNOT6L, CNOT7, CNOT8, CNOT9, CNP, CPEB1, CPEB2, CPEB3, CPEB4, CPSF1, CPSF2, CPSF3, CPSF4, CPSF4L, CPSF6, CPSF7, CRNKL1, CRYZ, CSDC2, CSDE1, CSTF1, CSTF2, CSTF2T, CSTF3, CTIF, CTU1, CTU2, CWC22, CWC27, CWF19L1, CWF19L2, DALRD3, DAP3, DARS1, DARS2, DAZ1, DAZ2, DAZ3, DAZ4, DAZAP1, DAZL, DBR1, DCAF13, DCP1B, DCP2, DCPS, DDX1, DDX10, DDX17, DDX18, DDX19A, DDX20, DDX21, DDX23, DDX24, DDX25, DDX27, DDX28, DDX31, DDX39A, DDX3X, DDX3Y, DDX4, DDX41, DDX42, DDX43, DDX46, DDX47, DDX49, DDX50, DDX51, DDX53, DDX54, DDX55, DDX56, DDX59, DDX60, DDX60L, DEK, DENR, DGCR8, DHX15, DHX29, DHX30, DHX32, DHX33, DHX34, DHX35, DHX36, DHX37, DHX38, DHX40, DHX57, DHX8, DHX9, DICER1, DIMT1, DIS3, DIS3L, DIS3L2, DKC1, DNAAF2, DNAAF6, DNAJC17, DNAJC21, DND1, DNMT1, DNMT3B, DNTTIP2, DQX1, DRG1, DRG2, DROSHA, DUS1L, DUS2, DUS3L, DUS4L, DUSP11, DYNC1H1, DYNLL1, DZIP1, DZIP1L, DZIP3, EARS2, EBNA1BP2, EDC3, EDC4, EED, EEF1A1, EEF1A2, EEF1AKMT2, EEF1B2, EEF1D, EEF1E1, EEF1G, EEF2, EEF2K, EEFSEC, EFL1, EFTUD2, EIF1, EIF1AD, EIF1AX, EIF1AY, EIF1B, EIF2A, EIF2AK1, EIF2AK2, EIF2AK3, EIF2AK4, EIF2B1, EIF2B2, EIF2B3, EIF2B4, EIF2B5, EIF2D, EIF2S1, EIF2S2, EIF2S3, EIF2S3B, EIF3A, EIF3B, EIF3C, EIF3CL, EIF3D, EIF3E, EIF3G, EIF3H, EIF3I, EIF3J, EIF3K, EIF3L, EIF3M, EIF4A1, EIF4A2, EIF4A3, EIF4B, EIF4E, EIF4E1B, EIF4E2, EIF4E3, EIF4ENIF1, EIF4G1, EIF4G2, EIF4G3, EIF5, EIF5A, EIF5A2, EIF5AL1, EIF5B, EIF6, ELAC1, ELAC2, ELAVL1, ELAVL2, ELAVL3, ELAVL4, ENDOG, ENDOU, ENDOV, ENOX1, ENOX2, EPRS1, ERAL1, ERI1, ERI2, ERI3, ERN1, ERN2, ESF1, ESRP1, ESRP2, ESS2, ETF1, EWSR1, EXO1, EXOG, EXOSC1, EXOSC10, EXOSC2, EXOSC3, EXOSC4, EXOSC5, EXOSC6, EXOSC7, EXOSC8, EXOSC9, EZH2, FAM120A, FAM120B, FAM120C, FARS2, FARSA, FARSB, FASTK, FASTKD1, FASTKD2, FASTKD3, FASTKD4, FASTKD5, FAU, FBL, FBLL1, FCF1, FIP1L1, FMC1-LUC7L2, FMR1, FTO, FTSJ3, FUBP1, FUBP3, FUS, FXR1, FXR2, FYTTD1, G3BP1, G3BP2, GAPDH, GAR1, GARS1, GATB, GATC, GCFC2, GEMIN2, GEMIN4, GEMIN5, GEMIN6, GEMIN7, GEMIN8, GFM1, GFM2, GLE1, GNL2, GNL3, GNL3L, GPATCH1, GPATCH4, GPATCH8, GRSF1, GRWD1, GSPT1, GTF2F1, GTF3A, GTPBP1, GTPBP10, GTPBP2, GTPBP3, GTPBP4, GUF1, HABP4, HARS1, HARS2, HBS1L, HDLBP, HEATR1, HELZ, HELZ2, HENMT1, HEXIM1, HEXIM2, HINT3, HNRNPA0, HNRNPA1, HNRNPA1L2, HNRNPA2B1, HNRNPA3, HNRNPAB, HNRNPC, HNRNPCL1, HNRNPD, HNRNPDL, HNRNPF, HNRNPH1, HNRNPH2, HNRNPH3, HNRNPK, HNRNPL, HNRNPLL, HNRNPM, HNRNPR, HNRNPU, HNRNPUL1, HNRNPUL2, HTATSF1, IARS1, IARS2, IFIH1, IFIT1, IFIT1B, IFIT2, IFIT3, IFIT5, IGF2BP1, IGF2BP2, IGF2BP3, IGHMBP2, ILF2, ILF3, IMP3, IMP4, INTS1, INTS10, INTS11, INTS12, INTS2, INTS3, INTS4, INTS5, INTS6, INTS6L, INTS7, INTS8, INTS9, IPO11, IPO13, IPO4, IPO5, IPO7, IPO8, IPO9, IREB2, ISG20, ISG20L2, ISY1, JAKMIP1, KARS1, KAT8, KGD4, KHDC1, KHDRBS1, KHDRBS2, KHDRBS3, KHNYN, KHSRP, KIN, KPNB1, KRR1, L1TD1, LARP1, LARP1B, LARP4, LARP4B, LARP6, LARP7, LARS1, LARS2, LAS1L, LCMT2, LIN28A, LIN28B, LONP1, LRPPRC, LRRC47, LRRFIP1, LRRFIP2, LSG1, LSM1, LSM10, LSM11, LSM12, LSM14B, LSM3, LSM4, LSM5, LSM6, LSM7, LSM8, LUC7L, LUC7L3, MAEL, MAGOH, MAGOHB, MAK16, MARF1, MARS1, MARS2, MATR3, MAZ, MBNL1, MBNL2, MBNL3, MCTS1, MECP2, MEPCE, METTL1, METTL14, METTL25B, METTL2A, METTL2B, METTL3, METTL5, MEX3A, MEX3B, MEX3C, MEX3D, MIF4GD, MKRN1, MKRN2, MKRN3, MOV10, MOV10L1, MPHOSPH10, MPHOSPH6, MRM2, MRM3, MRPL1, MRPL10, MRPL11, MRPL12, MRPL13, MRPL14, MRPL15, MRPL16, MRPL17, MRPL18, MRPL19, MRPL2, MRPL20, MRPL21, MRPL22, MRPL23, MRPL24, MRPL27, MRPL28, MRPL3, MRPL30, MRPL32, MRPL33, MRPL34, MRPL35, MRPL36, MRPL37, MRPL38, MRPL39, MRPL4, MRPL40, MRPL41, MRPL42, MRPL43, MRPL44, MRPL46, MRPL47, MRPL48, MRPL49, MRPL50, MRPL51, MRPL52, MRPL53, MRPL54, MRPL55, MRPL57, MRPL58, MRPL9, MRPS10, MRPS11, MRPS12, MRPS14, MRPS15, MRPS16, MRPS17, MRPS18A, MRPS18C, MRPS2, MRPS22, MRPS23, MRPS24, MRPS25, MRPS26, MRPS27, MRPS28, MRPS30, MRPS31, MRPS33, MRPS34, MRPS35, MRPS5, MRPS6, MRPS7, MRPS9, MRRF, MRTO4, MSI1, MSI2, MSL3, MTERF4, MTFMT, MTHFSD, MTIF2, MTIF3, MTO1, MTPAP, MTREX, MTRF1, MTRF1L, MTRFR, MVP, MYEF2, N4BP1, NAA38, NAF1, NANOS1, NANOS2, NANOS3, NARS1, NARS2, NAT10, NCBP1, NCBP2, NCBP2L, NCBP3, NFX1, NGDN, NHP2, NIFK, NIP7, NKRF, NMD3, NOA1, NOB1, NOC2L, NOC3L, NOC4L, NOCT, NOL10, NOL11, NOL3, NOL6, NOL7, NOL8, NOL9, NOLC1, NOM1, NONO, NOP10, NOP14, NOP16, NOP2, NOP53, NOP56, NOP58, NOP9, NOVA1, NOVA2, NPM1, NPM2, NPM3, NR0B1, NSA2, NSRP1, NSUN2, NSUN3, NSUN4, NSUN5, NSUN6, NSUN7, NUCLEOLIN, NUDT16, NUDT16L1, NUDT21, NUFIP1, NUFIP2, NUP153, NUP42, NUTF2, NXF1, NXF2B, NXF3, NXT1, NXT2, NYNRIN, OAS1, OAS2, OAS3, OASL, PA2G4, PABPC1, PABPC1L, PABPC3, PABPC4, PABPC4L, PABPC5, PABPN1, PABPN1L, PAIP1, PAIP2, PAIP2B, PAN2, PAN3, PAPOLA, PAPOLB, PAPOLG, PARK7, PARN, PARP1, PARP12, PARP4, PARS2, PATL1, PATL2, PCBP1, PCBP2, PCBP3, PCBP4, PCF11, PDCD11, PDCD4, PDCD7, PDE12, PEG10, PELO, PES1, PHAX, PHF5A, PHRF1, PIH1D1, PIN4, PINX1, PIWIL1, PIWIL2, PIWIL3, PIWIL4, PLD6, PLRG1, PNLDC1, PNN, PNO1, PNPT1, PNRC2, POLDIP3, POLR1E, POLR1G, POLR2A, POLR2B, POLR2D, POLR2E, POLR2F, POLR2G, POLR2H, POLR2I, POLR2J, POLR2J2, POLR2K, POLR2L, POLRMT, POP1, POP4, POP5, POP7, PPAN, PPARGC1A, PPARGC1B, PPIE, PPIH, PPIL3, PPIL4, PPP1R8, PPRC1, PPWD1, PQBP1, PRDX1, PRIM1, PRKDC, PRKRA, PRORP, PRP4K, PRPF18, PRPF19, PRPF31, PRPF38A, PRPF38B, PRPF39, PRPF4, PRPF40A, PRPF40B, PRPF6, PRPF8, PSIP1, PSMA1, PSMA6, PSPC1, PSTK, PTBP1, PTBP2, PTBP3, PTCD1, PTCD2, PTCD3, PTGES3, PTGES3L-AARSD1, PTRH1, PTRH2, PTRHD1, PUF60, PUM1, PUM2, PUM3, PURA, PURB, PURG, PUS1, PUS10, PUS3, PUS7, PUS7L, PUSL1, PWP2, PYM1, QARS1, QKI, QRSL1, QTRT1, QTRT2, R3HCC1, R3HCC1L, R3HDM1, R3HDM2, RAE1, RALY, RALYL, RAMAC, RAN, RANBP17, RANBP2, RANBP6, RARS1, RARS2, RAVER1, RAVER2, RBBP6, RBFOX1, RBFOX2, RBM10, RBM11, RBM12, RBM12B, RBM14, RBM15, RBM17, RBM18, RBM19, RBM20, RBM22, RBM23, RBM24, RBM25, RBM26, RBM27, RBM28, RBM3, RBM33, RBM34, RBM38, RBM39, RBM4, RBM41, RBM42, RBM43, RBM44, RBM45, RBM46, RBM47, RBM48, RBM4B, RBM5, RBM6, RBM7, RBMS1, RBMS2, RBMS3, RBMX, RBMX2, RBMXL1, RBMXL2, RBMXL3, RBMY1A1, RBMY1B, RBMY1D, RBMY1E, RBMY1F, RBMY1J, RBPMS, RBPMS2, RC3H1, RC3H2, RCL1, REPIN1, REXO1, REXO2, REXO4, REXO5, RIDA, RIGI, RIOK1, RIOK2, RIOK3, RNASE1, RNASE10, RNASE11, RNASE12, RNASE13, RNASE2, RNASE3, RNASE4, RNASE6, RNASE7, RNASE8, RNASE9, RNASEH1, RNASEH2A, RNASEH2B, RNASEH2C, RNASEK, RNASEL, RNASET2, RNF113A, RNF113B, RNF17, RNGTT, RNH1, RNMT, RNPC3, RNPS1, RO60, RP9, RPF1, RPF2, RPL10, RPL10A, RPL10L, RPL11, RPL12, RPL13, RPL13A, RPL14, RPL15, RPL17, RPL18, RPL18A, RPL19, RPL21, RPL22, RPL22L1, RPL23, RPL23A, RPL24, RPL26, RPL26L1, RPL27, RPL27A, RPL28, RPL29, RPL3, RPL30, RPL31, RPL32, RPL34, RPL35, RPL35A, RPL36, RPL36AL, RPL37, RPL37A, RPL38, RPL39, RPL39L, RPL3L, RPL4, RPL41, RPL5, RPL6, RPL7, RPL7L1, RPL8, RPL9, RPLP0, RPLP1, RPLP2, RPP14, RPP25, RPP25L, RPP30, RPP38, RPP40, RPS10, RPS11, RPS12, RPS13, RPS14, RPS15, RPS15A, RPS16, RPS17, RPS19, RPS19BP1, RPS2, RPS20, RPS21, RPS23, RPS24, RPS25, RPS26, RPS27, RPS27A, RPS27L, RPS28, RPS29, RPS3, RPS3A, RPS4X, RPS4Y1, RPS5, RPS6, RPS7, RPS8, RPS9, RPSA, RPUSD1, RPUSD2, RPUSD3, RPUSD4, RRBP1, RRP1, RRP12, RRP15, RRP1B, RRP36, RRP7A, RRP8, RRP9, RRS1, RSL1D1, RSL24D1, RSRC1, RTCA, RTCB, RTF1, RTL3, RUVBL1, RUVBL2, SAFB, SAFB2, SAMD4A, SAMD4B, SAMHD1, SAP18, SARNP, SARS1, SARS2, SART1, SART3, SBDS, SCAF1, SCAF11, SCAF4, SCAF8, SECISBP2, SECISBP2L, SEPSECS, SERBP1, SETD1A, SETD1B, SETD7, SETX, SF1, SF3A1, SF3A2, SF3A3, SF3B1, SF3B2, SF3B3, SF3B4, SF3B5, SF3B6, SFPQ, SFSWAP, SHQ1, SIDT1, SIDT2, SKIC8, SLBP, SLC4A1AP, SLIRP, SLTM, SLU7, SMAD1, SMAD2, SMAD3, SMAD4, SMAD5, SMAD6, SMAD7, SMAD9, SMG1, SMG5, SMG6, SMG7, SMG8, SMG9, SMN1, SMN2, SMNDC1, SND1, SNIP1, SNRNP200, SNRNP25, SNRNP27, SNRNP35, SNRNP40, SNRNP48, SNRNP70, SNRPA, SNRPA1, SNRPB, SNRPB2, SNRPC, SNRPD1, SNRPD2, SNRPD3, SNRPE, SNRPF, SNRPG, SNRPN, SNU13, SNUPN, SNW1, SON, SPATS2, SPATS2L, SPEN, SPOUT1, SRA1, SRBD1, SREK1, SRFBP1, SRP14, SRP19, SRP54, SRP68, SRP72, SRP9, SRPK2, SRPRA, SRRM1, SRRM2, SRRM4, SRRT, SRSF1, SRSF11, SRSF12, SRSF2, SRSF3, SRSF4, SRSF5, SRSF6, SRSF7, SRSF9, SSB, SSU72, STAU1, STAU2, STN1, STRAP, STRBP, SUB1, SUGP1, SUGP2, SUPT4H1, SUPT5H, SUPT6H, SUPV3L1, SUZ12, SWT1, SYF2, SYMPK, SYNCRIP, TARBP1, TARBP2, TARDBP, TARS1, TARS2, TARS3, TBL3, TCERG1, TCOF1, TDRD1, TDRD10, TDRD12, TDRD15, TDRD3, TDRD5, TDRD6, TDRD7, TDRD9, TDRKH, TEFM, TENT2, TENT4A, TENT4B, TENT5A, TEP1, TERT, TFAM, TFB1M, TFB2M, TFIP11, TGS1, THG1L, THOC1, THOC2, THOC3, THOC5, THOC6, THOC7, THRAP3, THUMPD1, THUMPD2, THUMPD3, TIA1, TIAL1, TIPARP, TLR3, TLR7, TLR8, TNPO1, TNPO2, TNPO3, TNRC6A, TNRC6B, TNRC6C, TOE1, TOP1, TOP3B, TPR, TRA2A, TRA2B, TRDMT1, TRIM21, TRIM25, TRIM56, TRIM71, TRIT1, TRMT1, TRMT10A, TRMT10B, TRMT10C, TRMT11, TRMT112, TRMT13, TRMT1L, TRMT2A, TRMT2B, TRMT44, TRMT5, TRMT6, TRMT61A, TRMT61B, TRMU, TRNAU1AP, TRNT1, TRPT1, TRUB1, TRUB2, TSEN15, TSEN2, TSEN34, TSEN54, TSFM, TSLIG3A, TSLIG3B, TSLIG3C, TSN, TSNAX, TSR1, TSR2, TSR3, TST, TTF2, TUFM, TUT1, TUT4, TUT7, TXNL4A, TXNL4B, TYW1, TYW2, TYW3, TYW5, U2AF1, U2AF1L4, U2AF2, U2SURP, UBA1, UBA52, UBAP2, UBAP2L, UBTF, UHMK1, UNK, UNKL, UPF1, UPF2, UPF3A, UPF3B, URB1, URB2, URM1, USB1, USP10, USP39, UTP11, UTP14A, UTP14C, UTP15, UTP18, UTP20, UTP23, UTP3, UTP6, VARS2, WARS1, WARS2, WBP4, WDR12, WDR3, WDR36, WDR4, WDR43, WDR46, WDR5, WDR83, WRAP53, XAB2, XPO1, XPO4, XPO5, XPO6, XPO7, XPOT, XRCC6, XRN1, XRN2, YARS1, YARS2, YBX1, YBX2, YBX3, YRDC, YTHDC2, YTHDF1, YTHDF2, YTHDF3, ZC3H10, ZC3H11A, ZC3H12A, ZC3H12B, ZC3H12C, ZC3H12D, ZC3H13, ZC3H14, ZC3H15, ZC3H18, ZC3H3, ZC3H4, ZC3H6, ZC3H7A, ZC3H7B, ZC3H8, ZC3HAV1, ZC3HAV1L, ZC3HC1, ZCCHC13, ZCCHC14, ZCCHC17, ZCCHC2, ZCCHC24, ZCCHC7, ZCCHC8, ZCCHC9, ZCRB1, ZFC3H1, ZFP36, ZFP36L1, ZFP36L2, ZFR, ZFR2, ZGPAT, ZMAT2, ZMAT3, ZMAT5, ZNF106, ZNF239, ZNF326, ZNF346, ZNF385A, ZNF473, ZNF579, ZNF598, ZNF622, ZNF638, ZNF768, ZNFX1, ZNHIT6, ZRANB2, ZRSR2
